Paper: PMC5460818
Source: Rummagene, which extracts columns of genes from supplementary tables. Genes are given as human symbols even where the study used another organism, and not in the table's order.

Column: pone.0178533.s006.xlsx-Proteins_sorted-Gene_names
Caption: neuronal-specific proteins, such as MAP2, Beta-3 tubulin, Syntaxin, Synapsin, Synaptotagmin and Gephyrin were detected (**S1 Table**)  Proteomic analysis.(XLSX)  Click here for additional data file
Genes (1720): AAK1, AARS1, AASDHPPT, ABAT, ABCD3, ABCE1, ABHD10, ABHD12, ABI2, ABRACL, ACAA2, ACAD9, ACADM, ACADVL, ACAT1, ACAT2, ACBD3, ACIN1, ACLY, ACO2, ACOT7, ACOT8, ACOX1, ACP1, ACP2, ACSL3, ACTBL2, ACTL6A, ACTN1, ACTN4, ACTR10, ACTR1A, ACTR1B, ACTR2, ACTR3, ADAR, ADD1, ADD2, ADGRG1, ADGRL3, ADH5, ADRM1, ADSS2, AFDN, AFG3L2, AGAP3, AGK, AGO1, AGPS, AHCY, AHSA1, AIFM1, AIMP1, AK1, AK2, AK3, AKAP7, AKR1A1, AKR1B1, ALB, ALCAM, ALDH16A1, ALDH18A1, ALDH1B1, ALDH2, ALDH3A2, ALDH4A1, ALDH5A1, ALDH6A1, ALDH7A1, ALDH9A1, ALDOA, ALDOC, ALYREF, AMER2, AMPH, ANK2, ANKFY1, ANKRA2, ANP32A, ANP32B, ANP32E, ANXA1, ANXA5, ANXA6, ANXA7, AP1B1, AP1G1, AP1M1, AP2A1, AP2A2, AP2B1, AP2M1, AP2S1, AP3B2, AP3D1, AP3S1, APEH, APEX1, API5, APLP2, APMAP, APOC3, APOO, APP, APPL1, APRT, ARCN1, ARF4, ARF5, ARF6, ARG2, ARHGAP1, ARHGAP21, ARHGDIA, ARHGEF2, ARID1A, ARL1, ARL3, ARL6IP5, ARL8A, ARL8B, ARPC1A, ARPC2, ARPC3, ARPC5, ARPC5L, ASAH1, ASMTL, ASNS, ASPH, ASRGL1, ATAD1, ATAT1, ATIC, ATL1, ATL2, ATP1A1, ATP1A3, ATP1B1, ATP1B3, ATP2A2, ATP2B1, ATP2B2, ATP5F1A, ATP5F1B, ATP5F1C, ATP5F1D, ATP5ME, ATP5MG, ATP5MK, ATP5PB, ATP5PD, ATP5PO, ATP6AP1, ATP6V0A1, ATP6V0D1, ATP6V1A, ATP6V1B2, ATP6V1C1, ATP6V1D, ATP6V1E1, ATP6V1F, ATP6V1G1, ATP6V1H, ATRX, ATXN10, BAG6, BANF1, BASP1, BAX, BAZ1B, BCAS2, BCLAF1, BGN, BLMH, BLVRA, BLVRB, BPNT2, BSG, BTBD17, BTF3L4, BUB3, BUD31, BZW1, BZW2, C12orf57, C1QBP, C2CD4C, CACNA2D1, CACYBP, CAD, CADM1, CADM2, CADM3, CADM4, CADPS, CALR, CALU, CAMK1D, CAMK2A, CAMK2B, CAMK2D, CAMK2G, CAMK4, CAMKV, CAMLG, CAND1, CANX, CAP1, CAP2, CAPN1, CAPN2, CAPNS1, CAPRIN1, CAPZA1, CAPZA2, CAPZB, CARHSP1, CARS1, CASK, CAT, CBR1, CBS, CBX1, CBX3, CBX5, CCAR2, CCDC47, CCDC51, CCDC6, CCT2, CCT3, CCT4, CCT5, CCT6A, CCT7, CCT8, CD200, CD47, CD81, CDC37, CDC42, CDC50A, CDC5L, CDH13, CDH2, CDK5, CDK5RAP3, CELF2, CENPV, CEP170, CFL1, CFL2, CHAMP1, CHCHD3, CHCHD6, CHD4, CHID1, CHLSN, CHMP4B, CHMP5, CHMP6, CHTOP, CIAPIN1, CIRBP, CISD1, CKAP4, CKAP5, CKB, CLASP1, CLASP2, CLIC1, CLIC4, CLINT1, CLIP2, CLPB, CLTA, CLTB, CLTC, CLU, CMAS, CMPK1, CNDP2, CNN3, CNOT1, CNP, CNPY2, CNRIP1, CNTFR, CNTN1, COMMD2, COMT, COPA, COPB1, COPE, COPS2, COPS3, COPS4, COPS5, COPS6, COPS7B, COPS8, COPS9, COQ9, CORO1A, CORO1C, CORO2B, CORO7, COTL1, COX20, COX4I1, COX5A, COX5B, CPE, CPNE1, CPNE3, CPNE6, CPSF6, CPSF7, CPT2, CRABP1, CRACD, CRAT, CRIP2, CRK, CRKL, CRMP1, CRYZ, CS, CSE1L, CSNK2A2, CSRP2, CSTB, CSTF3, CTBP1, CTBP2, CTCF, CTNNA1, CTNNA2, CTNNB1, CTNNBL1, CTNND1, CTNND2, CTPS1, CTSB, CTSD, CTTN, CUL1, CUL3, CUL5, CUTA, CXADR, CYB5A, CYB5B, CYB5R1, CYB5R3, CYC1, CYCS, CYFIP2, CYP51A1, CYRIA, CYRIB, DAAM1, DAB1, DAD1, DARS1, DAZAP1, DBI, DBN1, DBNL, DCAF7, DCAKD, DCD, DCLK1, DCLK2, DCTN2, DCTN3, DCTN4, DCTN5, DCX, DCXR, DDAH1, DDAH2, DDB1, DDOST, DDRGK1, DDX1, DDX17, DDX18, DDX23, DDX39A, DDX39B, DDX3X, DDX3Y, DDX46, DDX5, DDX6, DECR1, DEK, DENR, DHRS7, DHX15, DHX30, DHX9, DIAPH1, DIRAS2, DLAT, DLD, DLG2, DLGAP4, DLST, DNAJA1, DNAJA2, DNAJB1, DNAJB11, DNAJB6, DNAJC11, DNAJC5, DNM1, DNM1L, DNM2, DNM3, DNPH1, DOCK7, DPM1, DPP3, DPP6, DPP7, DPYSL2, DPYSL3, DPYSL4, DPYSL5, DRAP1, DSTN, DTD1, DYNC1H1, DYNC1I2, DYNC1LI1, DYNC1LI2, DYNLT1, EBP, ECH1, ECHS1, ECI2, EEF1A2, EEF1AKMT1, EEF1B2, EEF1D, EEF1G, EEF2, EFNB1, EFNB2, EFTUD2, EHD1, EIF2AK2, EIF2B2, EIF2S1, EIF2S2, EIF3A, EIF3D, EIF3E, EIF3F, EIF3G, EIF3I, EIF3L, EIF3M, EIF4A1, EIF4A2, EIF4A3, EIF4B, EIF4E, EIF4G1, EIF4G2, EIF4H, EIF5, EIF5A, EIPR1, ELAVL1, ELAVL2, ELAVL3, ELOB, ELOC, EMC2, EMD, ENAH, ENO1, ENO2, ENOPH1, EPB41L1, EPB41L3, EPHX1, EPRS1, ERC1, ERGIC1, ERH, ERLIN2, ERO1A, ERP29, ERP44, ESD, ETF1, ETFA, ETFB, EWSR1, EXOC1, EXOC2, EXOC3, EXOC5, EXOC6B, EXOC7, EZR, FABP5, FABP7, FAF2, FAHD1, FAM162A, FAM171A2, FAM184B, FAM3C, FAM81B, FARSA, FARSB, FASN, FAU, FBL, FDFT1, FDPS, FEN1, FH, FHL1, FIP1L1, FIS1, FKBP2, FKBP3, FKBP4, FKBP8, FLAD1, FLG2, FLNA, FLOT1, FLOT2, FNTA, FSCN1, FSD1, FSD1L, FSIP2, FTH1, FUBP1, FUBP3, FUS, FXR1, FXR2, FXYD6, FYN, FYTTD1, G3BP1, G3BP2, G6PD, GAA, GABARAPL2, GANAB, GAP43, GAPDH, GART, GATAD2B, GBA1, GCA, GCSH, GDA, GDAP1, GDAP1L1, GDI1, GDI2, GDPD1, GET3, GGH, GIT1, GLB1, GLDC, GLG1, GLO1, GLOD4, GLRX3, GLRX5, GLS, GLYR1, GMFB, GMPS, GNA11, GNA13, GNAI1, GNAI2, GNAI3, GNAO1, GNAQ, GNAS, GNAZ, GNB3, GNG2, GNL1, GNS, GOLM1, GOT1, GOT2, GPC2, GPD1L, GPHN, GPI, GPS1, GPX1, GRB2, GRHPR, GRIA1, GRIK3, GRIPAP1, GRPEL1, GSK3A, GSK3B, GSN, GSR, GSS, GSTA4, GSTM2, GSTM3, GSTP1, GTF2I, GTPBP1, GUK1, H1-0, H1-10, H1-2, H1-3, H1-4, H1-5, H2AC21, H3-7, H4C1, HACD3, HADH, HADHA, HADHB, HAGH, HARS1, HAS1, HBA1, HCFC1, HDAC2, HDAC6, HDGF, HDGFL2, HDGFL3, HDHD2, HDHD5, HDLBP, HEBP2, HEXA, HEXB, HIBCH, HIGD1A, HINT1, HINT2, HINT3, HK1, HMG20A, HMGA1, HMGA2, HMGB2, HMGB3, HMGCS1, HMOX2, HNRNPA0, HNRNPA2B1, HNRNPA3, HNRNPAB, HNRNPC, HNRNPD, HNRNPDL, HNRNPF, HNRNPH1, HNRNPH2, HNRNPH3, HNRNPK, HNRNPL, HNRNPM, HNRNPR, HNRNPU, HNRNPUL1, HOMER1, HP1BP3, HPCA, HPCAL1, HPCAL4, HPF1, HPRT1, HRAS, HSD17B10, HSD17B12, HSD17B4, HSDL1, HSDL2, HSP90AA1, HSP90AB1, HSP90B1, HSPA12A, HSPA13, HSPA1A, HSPA4, HSPA4L, HSPA5, HSPA8, HSPA9, HSPB1, HSPD1, HSPE1, HSPH1, HUWE1, HYOU1, IARS1, IARS2, ICAM5, IDH1, IDH2, IDH3A, IDI1, IFNA1, IGF2BP1, IGF2BP2, IGF2BP3, IGLON5, IGSF3, ILF2, ILF3, IMMT, IMPA1, IMPDH2, INA, INPP4A, IPO5, IPO7, IPO9, IQGAP1, IRAK2, IRGQ, ISOC2, IST1, ISYNA1, ITFG1, ITGB1, ITPA, JPT1, KARS1, KBTBD11, KCTD12, KDM1A, KHDRBS1, KHDRBS3, KHSRP, KIF1A, KIF20B, KIF21A, KIF21B, KIF2A, KIF3A, KIF5B, KIF5C, KIFAP3, KLC1, KLC2, KLC4, KPNA3, KPNA4, KPNB1, KRAS, KRT10, KRT5, KTN1, L1CAM, LAMA1, LAMB1, LAMC1, LAMP1, LAMP2, LAMTOR1, LAMTOR3, LAMTOR4, LAMTOR5, LANCL1, LANCL2, LAP3, LARP1, LARS1, LASP1, LCMT1, LDAH, LDHA, LDHB, LETM1, LIG3, LINGO1, LMAN2, LMNA, LMNB1, LMNB2, LONP1, LONP2, LPCAT1, LRP1, LRPAP1, LRPPRC, LRRC40, LRRC47, LRRC59, LSAMP, LSM3, LSM4, LSM7, LSM8, LSS, LUC7L2, LUC7L3, LYPLA2, LZIC, MACF1, MACROH2A1, MACROH2A2, MANF, MAP1A, MAP1B, MAP1LC3A, MAP1S, MAP2, MAP4, MAP7D1, MAPK1, MAPK8IP3, MAPRE1, MAPRE2, MAPRE3, MAPT, MARCKS, MARCKSL1, MARK1, MARK2, MAST2, MAT2A, MAT2B, MATR3, MBD3, MBLAC2, MCFD2, MCM3, MCM6, MCM7, MCTS1, MDH1, MDH2, ME2, MECP2, MEST, MGST3, MIEN1, MIF, MLEC, MMS19, MMUT, MOGS, MPC2, MPRIP, MPST, MRPL12, MRPL28, MRPS14, MRPS16, MRPS9, MSI1, MSN, MT-ATP6, MT-CO2, MTA2, MTCH2, MTDH, MTHFD1, MTMR1, MTPN, MTREX, MTX2, MYBBP1A, MYEF2, MYG1, MYH10, MYH9, MYO18A, MYO1B, MYO5A, MYO6, NAA10, NACA, NADK2, NAE1, NAGK, NAMPT, NAP1L1, NAP1L4, NAPA, NAPB, NAPG, NARS1, NASP, NAXE, NBEA, NCAM1, NCAM2, NCAN, NCBP1, NCDN, NCKAP1, NCLN, NCOA5, NCS1, NCSTN, NDRG1, NDRG3, NDRG4, NDUFA10, NDUFA12, NDUFA13, NDUFA5, NDUFA8, NDUFA9, NDUFS1, NDUFS2, NDUFS3, NDUFS8, NDUFV1, NDUFV2, NECAP1, NEFL, NEFM, NEGR1, NEO1, NES, NFASC, NFIB, NHERF4, NIPSNAP1, NIPSNAP2, NIPSNAP3A, NIT2, NLN, NME1, NNT, NOLC1, NONO, NOP56, NOP58, NPEPPS, NPLOC4, NPM1, NR2F1, NRBP1, NRCAM, NRP2, NSDHL, NSF, NSFL1C, NT5C2, NT5DC2, NT5DC3, NTM, NUBP2, NUCB1, NUCKS1, NUCLEOLIN, NUDC, NUDT1, NUDT16L1, NUDT21, NUDT3, NUMA1, NUP155, NUP205, NUP58, NUP62, NUP85, NUP93, NUTF2, NXF1, NXN, OAT, OGA, OGDH, OGT, OLA1, OPA1, OPCML, OSBPL8, OTUB1, OXCT1, OXSR1, P4HA1, P4HB, PA2G4, PABPC1, PABPC4, PABPN1, PACS1, PACSIN2, PAFAH1B1, PAFAH1B2, PAFAH1B3, PAICS, PAIP1, PAK1, PAK2, PAK3, PALM, PANX1, PARK7, PARP1, PBDC1, PBRM1, PC, PCBP1, PCBP2, PCDH1, PCMT1, PCSK1N, PCYOX1, PCYOX1L, PDAP1, PDCD6IP, PDE12, PDE2A, PDE9A, PDHA1, PDHB, PDHX, PDIA3, PDIA4, PDIA6, PDXK, PDXP, PEA15, PEBP1, PEPD, PFAS, PFDN1, PFDN2, PFDN4, PFDN5, PFDN6, PFKL, PFKM, PFKP, PFN1, PFN2, PGAM1, PGD, PGK1, PGLS, PGM2L1, PGRMC1, PGRMC2, PHB1, PHB2, PHC2, PHGDH, PHPT1, PICALM, PIGK, PIN1, PIP4K2C, PIP5K1C, PITHD1, PITPNA, PKM, PLA2G6, PLBD2, PLCB1, PLCG1, PLD3, PLEC, PLGRKT, PLPBP, PLXNA2, PLXNA4, PLXNB2, PLXNC1, PMPCA, PMPCB, PMVK, PNN, PNPLA8, PODXL2, POGZ, POLR2G, POLR2H, POMK, PON2, POR, PPA1, PPA2, PPAT, PPFIA3, PPIA, PPIB, PPIL1, PPM1A, PPM1E, PPM1L, PPME1, PPP1CA, PPP1CB, PPP1R12A, PPP1R14B, PPP1R7, PPP1R9B, PPP2R1A, PPP2R2A, PPP2R5D, PPP2R5E, PPP3CA, PPP3CB, PPP5C, PPP6C, PPT1, PRAF2, PRCP, PRDX1, PRDX2, PRDX3, PRDX4, PRDX5, PRDX6, PREP, PRKACB, PRKAR2A, PRKAR2B, PRKCA, PRKCB, PRKCE, PRKCSH, PRKDC, PRKRA, PRNP, PRPF19, PRPF31, PRPF38A, PRPF40A, PRPF6, PRPF8, PRPSAP1, PRPSAP2, PRRC1, PRRT2, PRUNE1, PRXL2A, PSAP, PSAT1, PSIP1, PSMA1, PSMA2, PSMA3, PSMA4, PSMA5, PSMA6, PSMB1, PSMB2, PSMB3, PSMB4, PSMB5, PSMB6, PSMB7, PSMC1, PSMC2, PSMC3, PSMC4, PSMC5, PSMC6, PSMD1, PSMD11, PSMD12, PSMD13, PSMD14, PSMD2, PSMD3, PSMD6, PSMD7, PSMD8, PSME1, PSME2, PSPC1, PTBP1, PTBP2, PTGES3, PTMA, PTMS, PTPN1, PTPN11, PTPN23, PTPRF, PUDP, PUF60, PYCR1, PYGB, QDPR, RAB10, RAB14, RAB18, RAB1A, RAB21, RAB39B, RAB3C, RAB5B, RAB5C, RAB6A, RAB6B, RAB7A, RABGAP1, RABL3, RAC1, RACK1, RAD23B, RALB, RALGAPB, RALY, RAN, RANBP1, RANBP6, RANGAP1, RAP1GDS1, RAP2B, RAPGEF2, RAPH1, RARS1, RBBP4, RBM10, RBM12B, RBM14, RBM25, RBM3, RBM39, RBM8A, RBP3, RBX1, RCC1, RCC2, RCN1, RCN2, RDH11, RDH14, RDX, RECQL, RELCH, RFTN1, RGMA, RHEB, RHOB, RMDN3, RNF20, RNH1, RNPS1, RO60, ROBO1, RPH3A, RPL10, RPL10A, RPL11, RPL12, RPL13, RPL14, RPL15, RPL17, RPL18, RPL18A, RPL19, RPL21, RPL22, RPL23, RPL23A, RPL24, RPL27, RPL27A, RPL28, RPL3, RPL30, RPL32, RPL35A, RPL38, RPL4, RPL5, RPL6, RPL7, RPL7A, RPL8, RPL9, RPLP0, RPLP1, RPLP2, RPN1, RPN2, RPRD1A, RPRD1B, RPS11, RPS12, RPS13, RPS14, RPS15, RPS15A, RPS16, RPS18, RPS19, RPS2, RPS20, RPS21, RPS23, RPS24, RPS25, RPS26, RPS28, RPS3, RPS3A, RPS4X, RPS5, RPS6, RPS7, RPS8, RPS9, RRAGA, RRM1, RRP1B, RRP9, RSL1D1, RTCA, RTCB, RTN1, RTN3, RTN4, RTRAF, RUFY3, RUVBL1, RUVBL2, S100A7, SAE1, SAFB, SAMM50, SAP18, SAR1A, SARM1, SARNP, SARS2, SART1, SCAI, SCAMP1, SCAMP3, SCARB2, SCCPDH, SCD, SCFD1, SCG2, SCP2, SCRN1, SDCBP, SDF2, SDHA, SDHB, SEC11A, SEC13, SEC22B, SEC23A, SEC24C, SEC31A, SEL1L, SELENOI, SENP3, SEPHS1, SERBP1, SERINC1, SERPINH1, SESTD1, SF1, SF3A1, SF3A2, SF3A3, SF3B1, SF3B2, SF3B3, SF3B4, SF3B6, SFPQ, SFXN1, SFXN3, SGTA, SH3BGRL, SH3BGRL3, SH3GL1, SH3GL2, SH3GLB2, SHMT2, SHOC2, SHTN1, SIRT2, SKIC2, SKIC8, SKP1, SLC1A2, SLC1A3, SLC25A1, SLC25A11, SLC25A12, SLC25A24, SLC25A3, SLC25A4, SLC25A5, SLC25A6, SLC3A2, SLC8A2, SMARCA1, SMARCA4, SMARCA5, SMARCB1, SMARCC1, SMARCC2, SMARCD1, SMARCE1, SMC1A, SMC3, SMCHD1, SMIM13, SMPD3, SMU1, SNAP25, SNAP91, SNCA, SNCB, SND1, SNRNP200, SNRNP70, SNRPA, SNRPA1, SNRPB2, SNRPC, SNRPD1, SNRPD2, SNRPD3, SNRPE, SNU13, SNW1, SNX6, SOD1, SOD2, SON, SORD, SPCS2, SPIRE1, SPNS1, SPTAN1, SPTBN1, SPTBN2, SRC, SREK1, SRGAP2, SRGAP3, SRI, SRM, SRP14, SRP68, SRP72, SRP9, SRPK2, SRPRB, SRR, SRRM2, SRRT, SRSF1, SRSF10, SRSF2, SRSF3, SRSF5, SRSF7, SRSF9, SSB, SSBP1, SSR1, SSRP1, STAP1, STAU2, STIP1, STMN1, STOML2, STRAP, STRN, STRN4, STT3B, STX12, STX1A, STX1B, STX6, STX7, STXBP1, SUB1, SUCLA2, SUCLG1, SUGP2, SUN2, SUPT16H, SURF4, SYMPK, SYN1, SYN2, SYN3, SYNCRIP, SYNE1, SYNE2, SYNGR1, SYP, SYT1, SYT7, TACC1, TAF15, TAGLN2, TAGLN3, TALDO1, TARDBP, TARS1, TBCA, TBCB, TBCD, TBCE, TBL2, TBR1, TCERG1, TCP1, TF, TFAM, TFG, TFRC, THAP5, THNSL1, THRAP3, THY1, THYN1, TIMM13, TIMM44, TIMM50, TIPRL, TKT, TM9SF3, TMED10, TMED2, TMED4, TMED5, TMED7, TMED9, TMEM11, TMEM126A, TMEM163, TMEM35A, TMEM43, TMEM97, TMLHE, TMOD2, TMPO, TMSB10, TMX1, TMX4, TNPO1, TNPO2, TNPO3, TOLLIP, TOMM20, TOMM22, TOMM40, TOMM70, TOP1, TOP2B, TOR1A, TP53BP1, TP53I11, TPD52L2, TPI1, TPM1, TPM3, TPR, TPT1, TRA2A, TRA2B, TRAP1, TRAPPC6B, TRIM2, TRIM28, TRIM3, TRIM4, TRIO, TRIR, TRMT10C, TSG101, TSLIG3B, TSN, TSNAX, TTC19, TTLL12, TTN, TTR, TTYH2, TTYH3, TUBAL3, TUBB, TUBB2A, TUBB2B, TUBB3, TUBB4A, TUBB4B, TUBB6, TUFM, TWF2, TXN, TXNDC12, TXNDC17, TXNDC5, TXNL1, U2AF2, U2SURP, UBA1, UBA2, UBA6, UBAP2L, UBE2K, UBE2L3, UBE2M, UBE2N, UBE2O, UBQLN1, UBQLN2, UBR4, UBTF, UBXN1, UBXN6, UCHL1, UCHL3, UCHL5, UFD1, UGDH, UGGT1, UGP2, UMPS, UQCRB, UQCRC1, UQCRC2, UQCRFS1, USO1, USP14, USP39, USP5, USP7, VAC14, VAMP2, VANGL2, VAPA, VAPB, VARS1, VAT1, VAT1L, VBP1, VCL, VCP, VDAC1, VDAC2, VDAC3, VGF, VIM, VIRMA, VPS13C, VPS18, VPS26A, VPS26B, VPS29, VPS33A, VPS35, VPS4A, VPS51, VPS52, VRK1, VSNL1, VTA1, WARS1, WASF1, WDR1, WDR26, WDR37, WDR47, WDR82, WTAP, XPNPEP1, XPO1, XPO7, XRCC5, XRCC6, YARS1, YBX1, YES1, YKT6, YLPM1, YWHAB, YWHAE, YWHAG, YWHAH, YWHAQ, YWHAZ, ZC2HC1A, ZC3H18, ZFYVE26, ZMPSTE24, ZNF207, ZNF512, ZNF512B, ZNF692, ZPR1, ZW10

Column: pone.0178533.s006.xlsx-proteinGroups-Gene_names
Caption: neuronal-specific proteins, such as MAP2, Beta-3 tubulin, Syntaxin, Synapsin, Synaptotagmin and Gephyrin were detected (**S1 Table**)  Proteomic analysis.(XLSX)  Click here for additional data file
Genes (1724): AAK1, AARS1, AASDHPPT, ABAT, ABCD3, ABCE1, ABHD10, ABHD12, ABI2, ABRACL, ACAA2, ACAD9, ACADM, ACADVL, ACAT1, ACAT2, ACBD3, ACIN1, ACLY, ACO2, ACOT7, ACOT8, ACOX1, ACP1, ACP2, ACSL3, ACTBL2, ACTL6A, ACTN1, ACTN4, ACTR10, ACTR1A, ACTR1B, ACTR2, ACTR3, ADAR, ADD1, ADD2, ADGRG1, ADGRL3, ADH5, ADRM1, ADSS2, AFDN, AFG3L2, AGAP3, AGK, AGO1, AGPS, AHCY, AHSA1, AIFM1, AIMP1, AK1, AK2, AK3, AKAP7, AKR1A1, AKR1B1, ALB, ALCAM, ALDH16A1, ALDH18A1, ALDH1B1, ALDH2, ALDH3A2, ALDH4A1, ALDH5A1, ALDH6A1, ALDH7A1, ALDH9A1, ALDOA, ALDOC, ALYREF, AMER2, AMPH, ANK2, ANKFY1, ANKRA2, ANP32A, ANP32B, ANP32E, ANXA1, ANXA5, ANXA6, ANXA7, AP1B1, AP1G1, AP1M1, AP2A1, AP2A2, AP2B1, AP2M1, AP2S1, AP3B2, AP3D1, AP3S1, APEH, APEX1, API5, APLP2, APMAP, APOC3, APOO, APP, APPL1, APRT, ARCN1, ARF4, ARF5, ARF6, ARG2, ARHGAP1, ARHGAP21, ARHGDIA, ARHGEF2, ARID1A, ARL1, ARL3, ARL6IP5, ARL8A, ARL8B, ARPC1A, ARPC2, ARPC3, ARPC5, ARPC5L, ASAH1, ASMTL, ASNS, ASPH, ASRGL1, ATAD1, ATAT1, ATIC, ATL1, ATL2, ATP1A1, ATP1A3, ATP1B1, ATP1B3, ATP2A2, ATP2B1, ATP2B2, ATP5F1A, ATP5F1B, ATP5F1C, ATP5F1D, ATP5ME, ATP5MG, ATP5MK, ATP5PB, ATP5PD, ATP5PO, ATP6AP1, ATP6V0A1, ATP6V0D1, ATP6V1A, ATP6V1B2, ATP6V1C1, ATP6V1D, ATP6V1E1, ATP6V1F, ATP6V1G1, ATP6V1H, ATRX, ATXN10, BAG6, BANF1, BASP1, BAX, BAZ1B, BCAS2, BCLAF1, BGN, BLMH, BLVRA, BLVRB, BPNT2, BSG, BTBD17, BTF3L4, BUB3, BUD31, BZW1, BZW2, C12orf57, C1QBP, C2CD4C, CACNA2D1, CACYBP, CAD, CADM1, CADM2, CADM3, CADM4, CADPS, CALR, CALU, CAMK1D, CAMK2A, CAMK2B, CAMK2D, CAMK2G, CAMK4, CAMKV, CAMLG, CAND1, CANX, CAP1, CAP2, CAPN1, CAPN2, CAPNS1, CAPRIN1, CAPZA1, CAPZA2, CAPZB, CARHSP1, CARS1, CASK, CAT, CBR1, CBS, CBX1, CBX3, CBX5, CCAR2, CCDC47, CCDC51, CCDC6, CCT2, CCT3, CCT4, CCT5, CCT6A, CCT7, CCT8, CD200, CD47, CD81, CDC37, CDC42, CDC50A, CDC5L, CDH13, CDH2, CDK5, CDK5RAP3, CELF2, CENPV, CEP170, CFL1, CFL2, CHAMP1, CHCHD3, CHCHD6, CHD4, CHID1, CHLSN, CHMP4B, CHMP5, CHMP6, CHTOP, CIAPIN1, CIRBP, CISD1, CKAP4, CKAP5, CKB, CLASP1, CLASP2, CLIC1, CLIC4, CLINT1, CLIP2, CLPB, CLTA, CLTB, CLTC, CLU, CMAS, CMPK1, CNDP2, CNN3, CNOT1, CNP, CNPY2, CNRIP1, CNTFR, CNTN1, COMMD2, COMT, COPA, COPB1, COPE, COPS2, COPS3, COPS4, COPS5, COPS6, COPS7B, COPS8, COPS9, COQ9, CORO1A, CORO1C, CORO2B, CORO7, COTL1, COX20, COX4I1, COX5A, COX5B, CPE, CPNE1, CPNE3, CPNE6, CPSF6, CPSF7, CPT2, CRABP1, CRACD, CRAT, CRIP2, CRK, CRKL, CRMP1, CRYZ, CS, CSE1L, CSNK2A2, CSRP2, CSTB, CSTF3, CTBP1, CTBP2, CTCF, CTNNA1, CTNNA2, CTNNB1, CTNNBL1, CTNND1, CTNND2, CTPS1, CTSB, CTSD, CTTN, CUL1, CUL3, CUL5, CUTA, CXADR, CYB5A, CYB5B, CYB5R1, CYB5R3, CYC1, CYCS, CYFIP2, CYP51A1, CYRIA, CYRIB, DAAM1, DAB1, DAD1, DARS1, DAZAP1, DBI, DBN1, DBNL, DCAF7, DCAKD, DCD, DCLK1, DCLK2, DCTN2, DCTN3, DCTN4, DCTN5, DCX, DCXR, DDAH1, DDAH2, DDB1, DDOST, DDRGK1, DDX1, DDX17, DDX18, DDX23, DDX39A, DDX39B, DDX3X, DDX3Y, DDX46, DDX5, DDX6, DECR1, DEK, DENR, DHRS7, DHX15, DHX30, DHX9, DIAPH1, DIRAS2, DLAT, DLD, DLG2, DLGAP4, DLST, DNAJA1, DNAJA2, DNAJB1, DNAJB11, DNAJB6, DNAJC11, DNAJC5, DNM1, DNM1L, DNM2, DNM3, DNPH1, DOCK7, DPM1, DPP3, DPP6, DPP7, DPYSL2, DPYSL3, DPYSL4, DPYSL5, DRAP1, DSTN, DTD1, DYNC1H1, DYNC1I2, DYNC1LI1, DYNC1LI2, DYNLT1, EBP, ECH1, ECHS1, ECI2, EEF1A2, EEF1AKMT1, EEF1B2, EEF1D, EEF1G, EEF2, EFNB1, EFNB2, EFTUD2, EHD1, EIF2AK2, EIF2B2, EIF2S1, EIF2S2, EIF3A, EIF3D, EIF3E, EIF3F, EIF3G, EIF3I, EIF3L, EIF3M, EIF4A1, EIF4A2, EIF4A3, EIF4B, EIF4E, EIF4G1, EIF4G2, EIF4H, EIF5, EIF5A, EIPR1, ELAVL1, ELAVL2, ELAVL3, ELOB, ELOC, EMC2, EMD, ENAH, ENO1, ENO2, ENOPH1, EPB41L1, EPB41L3, EPHX1, EPRS1, ERC1, ERGIC1, ERH, ERLIN2, ERO1A, ERP29, ERP44, ESD, ETF1, ETFA, ETFB, EWSR1, EXOC1, EXOC2, EXOC3, EXOC5, EXOC6B, EXOC7, EZR, FABP5, FABP7, FAF2, FAHD1, FAM162A, FAM171A2, FAM184B, FAM3C, FAM81B, FARSA, FARSB, FASN, FAU, FBL, FDFT1, FDPS, FEN1, FH, FHL1, FIP1L1, FIS1, FKBP2, FKBP3, FKBP4, FKBP8, FLAD1, FLG2, FLNA, FLOT1, FLOT2, FNTA, FSCN1, FSD1, FSD1L, FSIP2, FTH1, FUBP1, FUBP3, FUS, FXR1, FXR2, FXYD6, FYN, FYTTD1, G3BP1, G3BP2, G6PD, GAA, GABARAPL2, GANAB, GAP43, GAPDH, GART, GATAD2B, GBA1, GCA, GCSH, GDA, GDAP1, GDAP1L1, GDI1, GDI2, GDPD1, GET3, GGH, GIT1, GLB1, GLDC, GLG1, GLO1, GLOD4, GLRX3, GLRX5, GLS, GLYR1, GMFB, GMPS, GNA11, GNA13, GNAI1, GNAI2, GNAI3, GNAO1, GNAQ, GNAS, GNAZ, GNB3, GNG2, GNL1, GNS, GOLM1, GOT1, GOT2, GPC2, GPD1L, GPHN, GPI, GPS1, GPX1, GRB2, GRHPR, GRIA1, GRIK3, GRIPAP1, GRPEL1, GSK3A, GSK3B, GSN, GSR, GSS, GSTA4, GSTM2, GSTM3, GSTP1, GTF2I, GTPBP1, GUK1, H1-0, H1-10, H1-2, H1-3, H1-4, H1-5, H2AC21, H3-7, H4C1, HACD3, HADH, HADHA, HADHB, HAGH, HARS1, HAS1, HBA1, HCFC1, HDAC2, HDAC6, HDGF, HDGFL2, HDGFL3, HDHD2, HDHD5, HDLBP, HEBP2, HEXA, HEXB, HIBCH, HIGD1A, HINT1, HINT2, HINT3, HK1, HMG20A, HMGA1, HMGA2, HMGB2, HMGB3, HMGCS1, HMOX2, HNRNPA0, HNRNPA2B1, HNRNPA3, HNRNPAB, HNRNPC, HNRNPD, HNRNPDL, HNRNPF, HNRNPH1, HNRNPH2, HNRNPH3, HNRNPK, HNRNPL, HNRNPM, HNRNPR, HNRNPU, HNRNPUL1, HOMER1, HP1BP3, HPCA, HPCAL1, HPCAL4, HPF1, HPRT1, HRAS, HSD17B10, HSD17B12, HSD17B4, HSDL1, HSDL2, HSP90AA1, HSP90AB1, HSP90B1, HSPA12A, HSPA13, HSPA1A, HSPA4, HSPA4L, HSPA5, HSPA8, HSPA9, HSPB1, HSPD1, HSPE1, HSPH1, HUWE1, HYOU1, IARS1, IARS2, ICAM5, IDH1, IDH2, IDH3A, IDI1, IFNA1, IGF2BP1, IGF2BP2, IGF2BP3, IGLON5, IGSF3, ILF2, ILF3, IMMT, IMPA1, IMPDH2, INA, INPP4A, IPO5, IPO7, IPO9, IQGAP1, IRAK2, IRGQ, ISOC2, IST1, ISYNA1, ITFG1, ITGB1, ITPA, JPT1, KARS1, KBTBD11, KCTD12, KDM1A, KHDRBS1, KHDRBS3, KHSRP, KIF1A, KIF20B, KIF21A, KIF21B, KIF2A, KIF3A, KIF5B, KIF5C, KIFAP3, KLC1, KLC2, KLC4, KPNA3, KPNA4, KPNB1, KRAS, KRT1, KRT10, KRT14, KRT2, KRT5, KRT9, KTN1, L1CAM, LAMA1, LAMB1, LAMC1, LAMP1, LAMP2, LAMTOR1, LAMTOR3, LAMTOR4, LAMTOR5, LANCL1, LANCL2, LAP3, LARP1, LARS1, LASP1, LCMT1, LDAH, LDHA, LDHB, LETM1, LIG3, LINGO1, LMAN2, LMNA, LMNB1, LMNB2, LONP1, LONP2, LPCAT1, LRP1, LRPAP1, LRPPRC, LRRC40, LRRC47, LRRC59, LSAMP, LSM3, LSM4, LSM7, LSM8, LSS, LUC7L2, LUC7L3, LYPLA2, LZIC, MACF1, MACROH2A1, MACROH2A2, MANF, MAP1A, MAP1B, MAP1LC3A, MAP1S, MAP2, MAP4, MAP7D1, MAPK1, MAPK8IP3, MAPRE1, MAPRE2, MAPRE3, MAPT, MARCKS, MARCKSL1, MARK1, MARK2, MAST2, MAT2A, MAT2B, MATR3, MBD3, MBLAC2, MCFD2, MCM3, MCM6, MCM7, MCTS1, MDH1, MDH2, ME2, MECP2, MEST, MGST3, MIEN1, MIF, MLEC, MMS19, MMUT, MOGS, MPC2, MPRIP, MPST, MRPL12, MRPL28, MRPS14, MRPS16, MRPS9, MSI1, MSN, MT-ATP6, MT-CO2, MTA2, MTCH2, MTDH, MTHFD1, MTMR1, MTPN, MTREX, MTX2, MYBBP1A, MYEF2, MYG1, MYH10, MYH9, MYO18A, MYO1B, MYO5A, MYO6, NAA10, NACA, NADK2, NAE1, NAGK, NAMPT, NAP1L1, NAP1L4, NAPA, NAPB, NAPG, NARS1, NASP, NAXE, NBEA, NCAM1, NCAM2, NCAN, NCBP1, NCDN, NCKAP1, NCLN, NCOA5, NCS1, NCSTN, NDRG1, NDRG3, NDRG4, NDUFA10, NDUFA12, NDUFA13, NDUFA5, NDUFA8, NDUFA9, NDUFS1, NDUFS2, NDUFS3, NDUFS8, NDUFV1, NDUFV2, NECAP1, NEFL, NEFM, NEGR1, NEO1, NES, NFASC, NFIB, NHERF4, NIPSNAP1, NIPSNAP2, NIPSNAP3A, NIT2, NLN, NME1, NNT, NOLC1, NONO, NOP56, NOP58, NPEPPS, NPLOC4, NPM1, NR2F1, NRBP1, NRCAM, NRP2, NSDHL, NSF, NSFL1C, NT5C2, NT5DC2, NT5DC3, NTM, NUBP2, NUCB1, NUCKS1, NUCLEOLIN, NUDC, NUDT1, NUDT16L1, NUDT21, NUDT3, NUMA1, NUP155, NUP205, NUP58, NUP62, NUP85, NUP93, NUTF2, NXF1, NXN, OAT, OGA, OGDH, OGT, OLA1, OPA1, OPCML, OSBPL8, OTUB1, OXCT1, OXSR1, P4HA1, P4HB, PA2G4, PABPC1, PABPC4, PABPN1, PACS1, PACSIN2, PAFAH1B1, PAFAH1B2, PAFAH1B3, PAICS, PAIP1, PAK1, PAK2, PAK3, PALM, PANX1, PARK7, PARP1, PBDC1, PBRM1, PC, PCBP1, PCBP2, PCDH1, PCMT1, PCSK1N, PCYOX1, PCYOX1L, PDAP1, PDCD6IP, PDE12, PDE2A, PDE9A, PDHA1, PDHB, PDHX, PDIA3, PDIA4, PDIA6, PDXK, PDXP, PEA15, PEBP1, PEPD, PFAS, PFDN1, PFDN2, PFDN4, PFDN5, PFDN6, PFKL, PFKM, PFKP, PFN1, PFN2, PGAM1, PGD, PGK1, PGLS, PGM2L1, PGRMC1, PGRMC2, PHB1, PHB2, PHC2, PHGDH, PHPT1, PICALM, PIGK, PIN1, PIP4K2C, PIP5K1C, PITHD1, PITPNA, PKM, PLA2G6, PLBD2, PLCB1, PLCG1, PLD3, PLEC, PLGRKT, PLPBP, PLXNA2, PLXNA4, PLXNB2, PLXNC1, PMPCA, PMPCB, PMVK, PNN, PNPLA8, PODXL2, POGZ, POLR2G, POLR2H, POMK, PON2, POR, PPA1, PPA2, PPAT, PPFIA3, PPIA, PPIB, PPIL1, PPM1A, PPM1E, PPM1L, PPME1, PPP1CA, PPP1CB, PPP1R12A, PPP1R14B, PPP1R7, PPP1R9B, PPP2R1A, PPP2R2A, PPP2R5D, PPP2R5E, PPP3CA, PPP3CB, PPP5C, PPP6C, PPT1, PRAF2, PRCP, PRDX1, PRDX2, PRDX3, PRDX4, PRDX5, PRDX6, PREP, PRKACB, PRKAR2A, PRKAR2B, PRKCA, PRKCB, PRKCE, PRKCSH, PRKDC, PRKRA, PRNP, PRPF19, PRPF31, PRPF38A, PRPF40A, PRPF6, PRPF8, PRPSAP1, PRPSAP2, PRRC1, PRRT2, PRUNE1, PRXL2A, PSAP, PSAT1, PSIP1, PSMA1, PSMA2, PSMA3, PSMA4, PSMA5, PSMA6, PSMB1, PSMB2, PSMB3, PSMB4, PSMB5, PSMB6, PSMB7, PSMC1, PSMC2, PSMC3, PSMC4, PSMC5, PSMC6, PSMD1, PSMD11, PSMD12, PSMD13, PSMD14, PSMD2, PSMD3, PSMD6, PSMD7, PSMD8, PSME1, PSME2, PSPC1, PTBP1, PTBP2, PTGES3, PTMA, PTMS, PTPN1, PTPN11, PTPN23, PTPRF, PUDP, PUF60, PYCR1, PYGB, QDPR, RAB10, RAB14, RAB18, RAB1A, RAB21, RAB39B, RAB3C, RAB5B, RAB5C, RAB6A, RAB6B, RAB7A, RABGAP1, RABL3, RAC1, RACK1, RAD23B, RALB, RALGAPB, RALY, RAN, RANBP1, RANBP6, RANGAP1, RAP1GDS1, RAP2B, RAPGEF2, RAPH1, RARS1, RBBP4, RBM10, RBM12B, RBM14, RBM25, RBM3, RBM39, RBM8A, RBP3, RBX1, RCC1, RCC2, RCN1, RCN2, RDH11, RDH14, RDX, RECQL, RELCH, RFTN1, RGMA, RHEB, RHOB, RMDN3, RNF20, RNH1, RNPS1, RO60, ROBO1, RPH3A, RPL10, RPL10A, RPL11, RPL12, RPL13, RPL14, RPL15, RPL17, RPL18, RPL18A, RPL19, RPL21, RPL22, RPL23, RPL23A, RPL24, RPL27, RPL27A, RPL28, RPL3, RPL30, RPL32, RPL35A, RPL38, RPL4, RPL5, RPL6, RPL7, RPL7A, RPL8, RPL9, RPLP0, RPLP1, RPLP2, RPN1, RPN2, RPRD1A, RPRD1B, RPS11, RPS12, RPS13, RPS14, RPS15, RPS15A, RPS16, RPS18, RPS19, RPS2, RPS20, RPS21, RPS23, RPS24, RPS25, RPS26, RPS28, RPS3, RPS3A, RPS4X, RPS5, RPS6, RPS7, RPS8, RPS9, RRAGA, RRM1, RRP1B, RRP9, RSL1D1, RTCA, RTCB, RTN1, RTN3, RTN4, RTRAF, RUFY3, RUVBL1, RUVBL2, S100A7, SAE1, SAFB, SAMM50, SAP18, SAR1A, SARM1, SARNP, SARS2, SART1, SCAI, SCAMP1, SCAMP3, SCARB2, SCCPDH, SCD, SCFD1, SCG2, SCP2, SCRN1, SDCBP, SDF2, SDHA, SDHB, SEC11A, SEC13, SEC22B, SEC23A, SEC24C, SEC31A, SEL1L, SELENOI, SENP3, SEPHS1, SERBP1, SERINC1, SERPINH1, SESTD1, SF1, SF3A1, SF3A2, SF3A3, SF3B1, SF3B2, SF3B3, SF3B4, SF3B6, SFPQ, SFXN1, SFXN3, SGTA, SH3BGRL, SH3BGRL3, SH3GL1, SH3GL2, SH3GLB2, SHMT2, SHOC2, SHTN1, SIRT2, SKIC2, SKIC8, SKP1, SLC1A2, SLC1A3, SLC25A1, SLC25A11, SLC25A12, SLC25A24, SLC25A3, SLC25A4, SLC25A5, SLC25A6, SLC3A2, SLC8A2, SMARCA1, SMARCA4, SMARCA5, SMARCB1, SMARCC1, SMARCC2, SMARCD1, SMARCE1, SMC1A, SMC3, SMCHD1, SMIM13, SMPD3, SMU1, SNAP25, SNAP91, SNCA, SNCB, SND1, SNRNP200, SNRNP70, SNRPA, SNRPA1, SNRPB2, SNRPC, SNRPD1, SNRPD2, SNRPD3, SNRPE, SNU13, SNW1, SNX6, SOD1, SOD2, SON, SORD, SPCS2, SPIRE1, SPNS1, SPTAN1, SPTBN1, SPTBN2, SRC, SREK1, SRGAP2, SRGAP3, SRI, SRM, SRP14, SRP68, SRP72, SRP9, SRPK2, SRPRB, SRR, SRRM2, SRRT, SRSF1, SRSF10, SRSF2, SRSF3, SRSF5, SRSF7, SRSF9, SSB, SSBP1, SSR1, SSRP1, STAP1, STAU2, STIP1, STMN1, STOML2, STRAP, STRN, STRN4, STT3B, STX12, STX1A, STX1B, STX6, STX7, STXBP1, SUB1, SUCLA2, SUCLG1, SUGP2, SUN2, SUPT16H, SURF4, SYMPK, SYN1, SYN2, SYN3, SYNCRIP, SYNE1, SYNE2, SYNGR1, SYP, SYT1, SYT7, TACC1, TAF15, TAGLN2, TAGLN3, TALDO1, TARDBP, TARS1, TBCA, TBCB, TBCD, TBCE, TBL2, TBR1, TCERG1, TCP1, TF, TFAM, TFG, TFRC, THAP5, THNSL1, THRAP3, THY1, THYN1, TIMM13, TIMM44, TIMM50, TIPRL, TKT, TM9SF3, TMED10, TMED2, TMED4, TMED5, TMED7, TMED9, TMEM11, TMEM126A, TMEM163, TMEM35A, TMEM43, TMEM97, TMLHE, TMOD2, TMPO, TMSB10, TMX1, TMX4, TNPO1, TNPO2, TNPO3, TOLLIP, TOMM20, TOMM22, TOMM40, TOMM70, TOP1, TOP2B, TOR1A, TP53BP1, TP53I11, TPD52L2, TPI1, TPM1, TPM3, TPR, TPT1, TRA2A, TRA2B, TRAP1, TRAPPC6B, TRIM2, TRIM28, TRIM3, TRIM4, TRIO, TRIR, TRMT10C, TSG101, TSLIG3B, TSN, TSNAX, TTC19, TTLL12, TTN, TTR, TTYH2, TTYH3, TUBAL3, TUBB, TUBB2A, TUBB2B, TUBB3, TUBB4A, TUBB4B, TUBB6, TUFM, TWF2, TXN, TXNDC12, TXNDC17, TXNDC5, TXNL1, U2AF2, U2SURP, UBA1, UBA2, UBA6, UBAP2L, UBE2K, UBE2L3, UBE2M, UBE2N, UBE2O, UBQLN1, UBQLN2, UBR4, UBTF, UBXN1, UBXN6, UCHL1, UCHL3, UCHL5, UFD1, UGDH, UGGT1, UGP2, UMPS, UQCRB, UQCRC1, UQCRC2, UQCRFS1, USO1, USP14, USP39, USP5, USP7, VAC14, VAMP2, VANGL2, VAPA, VAPB, VARS1, VAT1, VAT1L, VBP1, VCL, VCP, VDAC1, VDAC2, VDAC3, VGF, VIM, VIRMA, VPS13C, VPS18, VPS26A, VPS26B, VPS29, VPS33A, VPS35, VPS4A, VPS51, VPS52, VRK1, VSNL1, VTA1, WARS1, WASF1, WDR1, WDR26, WDR37, WDR47, WDR82, WTAP, XPNPEP1, XPO1, XPO7, XRCC5, XRCC6, YARS1, YBX1, YES1, YKT6, YLPM1, YWHAB, YWHAE, YWHAG, YWHAH, YWHAQ, YWHAZ, ZC2HC1A, ZC3H18, ZFYVE26, ZMPSTE24, ZNF207, ZNF512, ZNF512B, ZNF692, ZPR1, ZW10

Column: pone.0178533.s007.docx-1-Gene
Caption: followed by overnight incubation at 4°C (primary antibodies are listed in Table A in **S1 File**)  Supplemental file.(DOCX)  Click here for additional data file
Genes (22): ASCL1, BCL11B, CUX1, DACH1, EOMES, FEZF2, FOXG1, GSX2, HES5, LHX6, MEIS2, PAX6, POU3F2, PROX1, SATB1, SATB2, SLC17A7, SLC32A1, SOX17, SOX2, TBR1, ZBTB16
